Paper: PMC9977449 (part 2 of 2)
Gene lists read by software from the paper's tables and supplementary files (Rummagene). Names were converted to human gene symbols, whatever the organism studied; row order is not kept.

Column: SC-014-D2SC06116C-s004.xlsx-X3_photocrosslinks-Unnamed_0
Genes (1198): RPL21, PPP1CB, EEF2, POLRMT, PFN1, PSMD12, BASP1, TRIM4, GOLT1B, BRI3BP, PUF60, IPO7, OXA1L, SNX27, DHFR, IVNS1ABP, HADHA, KYNU, GPD2, SLC16A3, PWP2, KPNB1, WDR43, CAPZB, PDIA6, UQCRQ, HNRNPA0, YWHAB, HADH, PGAM1, AGPAT5, USP5, PHB1, AHNAK, RPL30, RPS27, ATP9A, PSMG1, PRDX3, FARSB, ERO1A, FAM114A1, ANO10, ETFA, ADAM9, G3BP1, RRM1, TUBA1C, TMEM106B, MCM7, TMEM168, PITPNB, YBX1, ACTN4, FSCN1, EZR, HSPA13, RECQL, SEC11A, NOP58, PSAP, MAP4, VCL, TMEM245, CCT6A, TIMM17A, ERGIC2, TMEM161A, STEAP3, GPRC5A, UQCRC1, HSPD1, PSMD13, TIMM22, ACAA2, RAB7A, COX4I1, SLC7A1, CERS6, LMNB1, AIFM1, PSMC6, HLA-A, TXLNA, MT-ATP6, PTGES2, SLC35B2, RPS6KA3, PPIB, HSP90AB1, DPYSL3, ARRB2, PRAF2, SIGMAR1, APOOL, DARS1, SQLE, LPCAT3, STT3A, ALDOC, RO60, TFRC, NRDC, VARS1, MXRA7, HCCS, AKR1C2, EEF1D, FAF2, MIA3, EDIL3, SLC38A2, HINT1, ACOX3, ADPGK, C1QBP, COPB1, CCT8, RPLP2, KPNA2, IDE, MT-CO2, CISD2, ERGIC1, TMEM87A, APOL2, MTHFD1, MT-CO1, SPAG9, KTN1, RFT1, NCLN, TMX3, RPL35, ACO2, IPO8, ROCK2, SPTAN1, CCT5, IGF2R, PRXL2A, SMPD4, EIF3H, PLAA, PRKCSH, ECI2, CARM1, LRRFIP1, CYB5B, SEC61B, FAR1, RBBP4, FLNA, DAD1, EMC1, ABCF2, ILK, NDUFA13, TTYH3, CCDC51, MAPRE1, RPL18A, LEMD3, SLC30A5, TMCO1, PTDSS1, CNIH1, PRDX2, TBCD, PDCD6IP, MGST3, HACL2, CAT, SLC12A2, DHRS1, SLC25A32, RARS1, NUP210, SCP2, GLO1, DCAKD, TARS1, YIF1A, MBOAT7, TMBIM6, MAT2A, NUP85, YIPF3, TARBP1, NARS1, SCD, WDR1, DUT, DOLPP1, CACYBP, TMEM14C, TBL3, VKORC1, FANCD2, AUP1, TRAPPC3, SEC61A1, HNRNPA2B1, RANBP2, PNP, TMEM43, SLC35A4, TPR, ACACA, SCAMP2, TMEM214, S100A4, LRWD1, M6PR, SAR1A, ALG1, CRIP2, SEC62, NAPA, NSUN2, SF3B3, LPCAT2, DCTN1, RPS25, HLA-C, CYC1, MT-ND5, P4HB, DNAJA1, HAT1, VANGL1, DNM1L, SLC75A1, ANXA3, SEC31A, GNAI2, SLC3A2, CLN6, MYADM, MAGED2, APMAP, LMAN1, STXBP5, HSD17B10, FKBP11, LCLAT1, GPS1, CFL1, NUCLEOLIN, UNC45A, GPAA1, ODR4, ADSS2, PRPF8, MT-ND4, MYOF, BLVRA, AP2A1, IDH3A, EEF1A2, RAB8A, SACM1L, ITPR1, DERL1, CLUH, TUFM, MCAM, PRMT5, CSE1L, PRKDC, RPL22, G6PC3, CYBA, TRIM25, ABCD3, DDB1, NEMP1, RANGAP1, PREP, KCNK1, KIF11, SLC25A17, SLC7A5, ABCC4, CCAR2, SCO2, FKBP4, TM9SF1, NAXE, ACAD9, U2AF2, SLC16A7, YARS1, ME1, SLC39A14, CKB, SNRNP70, NUP205, TUBA1B, SFN, AK2, EFTUD2, MTDH, DYNC1H1, PAFAH1B1, PDHB, SERPINH1, EIF5, TPI1, DKC1, NONO, PSMB1, MCM6, TGM2, ERGIC3, PCBP1, LMBRD2, RDX, RCC2, FEN1, GEMIN4, EDC4, VDAC1, FADS1, GHITM, CBS, RRP12, H4C1, SSR3, CYRIB, SRM, GAPDH, SCARB2, RPL13, TMEM33, DDOST, NCKAP1, NUP93, PIK3R4, CRABP2, SURF4, LMNA, SCCPDH, MGST1, SLC25A24, B2M, SLC6A6, CCT4, SRSF7, WFS1, ABCB7, DTYMK, PSMD11, RPS3A, SCAMP1, MDH1, VCP, RPL27A, ITPRIP, LDHB, EPRS1, AGPS, HNRNPAB, RUVBL2, MCM3, RPL27, NT5C3B, NDC1, CHORDC1, STOM, ANXA11, SLC1A5, SRRM2, TUBB6, PDIA3, PREPL, ILF3, RUSF1, OPA1, ABCC1, RDH11, SLC25A20, ATP5F1C, RPN2, POLD1, SLC27A2, CALR, NPM1, LETM1, KRT18, CTPS1, ARF5, TMEM160, TAP1, ACADM, DDX39A, KPNA4, DAGLB, ILF2, NAP1L1, TM9SF2, STRAP, CNTNAP1, VDAC2, SERINC1, GANAB, AHCY, KARS1, MPC2, SF3B1, PSMC3, AKR1C3, GPI, LPGAT1, RTN4, ATP5PD, ACAT2, XPO1, PRDX6, PSMB5, ABCB6, HBS1L, CLIC1, WARS1, DDX1, EIF3D, EML4, LRRC59, C5orf15, PARL, CDC42, PTGES, ARPC3, NAA15, IQGAP1, SLC25A13, APEX1, RAD50, HSPH1, CDKAL1, DNAJC1, L1CAM, RAD23B, DLD, ANXA6, LPP, RPS23, HMOX1, EXOC4, HK1, COMT, EIF3A, DNAJC7, MFSD1, B4GALT1, NRM, TUBB8, HSD17B12, EBP, RAB5C, NR3C1, HNRNPD, GJA1, PFAS, PPM1G, FNDC3A, HSP90B1, BCAP29, ACBD6, YWHAH, RPS20, ZYX, TAP2, KDELR2, CYP20A1, ADSL, ATP6V0C, ANKLE2, EIF4G2, PSMB2, PPA1, ALDOA, CD151, YWHAG, PKM, MMS19, CEPT1, PTPN1, TMEM128, GALNT1, SEC24C, ATP5PO, EIF3L, RPL11, DHCR7, PDLIM7, CAV1, SLC25A3, ANO6, COX20, HSPB1, SRSF11, CD46, KRTCAP2, TMED1, EEF1B2, SLC38A5, ETF1, AKAP12, GSTM3, ADK, HSD17B4, RDH13, G6PD, NPEPPS, TMX1, GFPT1, TMX4, BSG, NCEH1, IARS1, ALDH3A2, THEM6, MCM2, LRPPRC, HSPA8, CBR1, TMPO, SLC2A13, NAP1L4, DIAPH1, RPS9, TKT, PABPC4, RPS11, PTDSS2, SERPINB6, RPN1, PRKACB, ASCC3, TXNDC5, RPL14, DDX5, CUTA, ATP1A1, RPL34, PLD3, HSPA5, CERS2, HDLBP, CLCC1, PA2G4, ERLIN1, ITGA3, YIPF5, ANXA1, EPPK1, LSS, GCLM, TMED2, TECR, SMC1A, SUPT16H, DPY19L1, HNRNPL, TUBB4B, GOLIM4, PNPLA2, RUVBL1, RPS2, KDELR1, VAPA, SNX1, ATP2A2, TMX2, HK2, MSMO1, NUP160, PGD, CTTN, TM9SF3, LTA4H, FAH, PLIN2, YWHAZ, VPS35, TEAD1, SDHB, CAND1, PODXL, CPT1A, COX7A2, ATXN10, AKR1B1, LMBR1, MCM4, FH, RPL7A, AIMP2, GSTO1, GMPS, TRAP1, MTCH1, AMACR, S100A6, WDR36, LY6K, ATP5F1B, HSPA9, PLPP2, CNIH4, ESD, CDIPT, ACOX1, LARS1, EIF2S2, MOV10, PTGR1, ALPL, RMDN3, NMT1, TUBB, YWHAE, ATL3, ALG14, PSMC2, MYH10, TMTC3, TALDO1, GGCT, MIF, CDKN2A, VMP1, YIF1B, BZW2, ACAA1, EIF2A, CHCHD3, TAGLN2, PCCA, RPS12, FDPS, HNRNPM, RPS28, NDUFB10, TES, ABCD1, NUDC, TYSND1, GPR180, TMEM201, ATL2, XPO5, RER1, HMGCS1, ECH1, MYH9, SUN1, PRKAG1, PEBP1, RPL32, CCDC47, SFPQ, SSR1, SEC22B, LANCL1, TMEM263, SLC25A1, SAMM50, RAB2A, GGCX, ASNS, SLC25A12, TRIP13, PCNA, RPL7, ALDH3A1, TOMM40, HNRNPF, DDX46, SOAT1, COPS3, TXNRD1, SGPL1, CKAP4, COPB2, ACP2, CS, SLC25A5, RPS18, PEX14, ERMP1, MCCC1, PAIP1, CCT2, ATP5PB, CD9, SHMT1, EIF3E, CALD1, ATP5MG, NDUFB3, MRC2, ELP1, XPOT, TUBA4A, PRSS21, RPL10A, MAGT1, ACSL3, TRMT1, NME1, PRMT1, SLC25A19, TNPO1, PSMD3, COPG1, CCT7, SERBP1, VMA12, PPP2R1A, COX15, ESYT2, CSRP1, CYP51A1, SSR4, SCARB1, CD81, ANKH, SLC1A4, FADS2, MDH2, TSPAN6, SEC23A, RPS4X, GOLPH3, EBF2, TUBB4A, CKAP5, DPAGT1, GORASP2, SLC25A10, PGRMC2, EPHX1, SNRNP200, BLVRB, FLNB, SRRT, ATP2C1, RNF40, RPL3, RPL37A, SQOR, ARL6IP1, GEMIN5, GLRX3, PYGL, PFKP, ACTN1, SCO1, PDHA1, PGRMC1, GALNT2, RPL31, TOMM70, HNRNPK, WDR75, TCP1, C11orf98, PIR, TMEM126A, ARHGDIA, PSMC5, PPIA, ATXN2L, SCAMP3, SPCS2, COPA, PHB2, PSAT1, CLPTM1, NPR3, ROMO1, EIF3B, NOL9, SLC1A1, TMEM205, NAMPT, ERP29, SLC30A1, RACK1, SLC27A4, PMPCA, EMD, PCBP2, ABHD6, SLC27A3, FLVCR1, CAD, SLC2A1, IPO4, APOO, ALG5, NCSTN, MTAP, ENO1, ARL6IP5, PGAM5, SPTLC1, MRPS9, PFKM, TSPO, MT-CO3, DHRS7, FARSA, SLC25A11, WLS, STARD3NL, BRIX1, DEGS1, ACTR3, LUC7L3, YWHAQ, CANX, BOLA2, UGT8, PRDX5, ANXA5, SMC4, GSTK1, PPME1, PDE3A, NASP, STX5, RPS15A, KHSRP, SYNCRIP, CD63, DDX21, ATP13A1, VAT1, QSOX2, GSR, PARP1, PSMA1, TCIRG1, TRIM28, ELOVL5, LBR, REEP4, PSMD2, SLC44A1, BST2, ADAM10, IPO9, FADS3, MYBBP1A, HSDL1, TTLL12, EIF4A1, MATR3, PSMD5, EIF4B, RPL10, AP2B1, RPL9, FAM120A, KLC1, PTRH2, EIF2S1, SEC63, CDC37, PHGDH, TOMM22, ALDH18A1, TBL2, FERMT2, ACOT7, POR, IMPDH2, FAM114A2, LAMP2, HEATR1, TNPO3, CD55, FASN, NDUFB6, HMOX2, SRP68, CYCS, KIF5B, RPL28, PTBP1, TLN1, IPO5, TPM4, PIGK, S100A11, NCAPD2, ARCN1, COASY, PLS3, DDX39B, HM13, RPL36, TMEM165, LDHA, NUP155, ACADVL, H3C15, SNX5, TUSC3, CPT2, RPL15, ATP6V0A2, TMED10, PSMA4, PC, HARS1, HSD17B11, KCTD12, NUCB1, APOB, BCAP31, ESYT1, ANAPC7, RBM39, EIF3F, VIM, SPR, ATIC, RPSA, HACD3, FLII, AHSA1, XRCC6, SLC33A1, NUDT9, FLOT1, SGPP1, SRRM1, CD59, GLS, TIMM17B, SPTBN1, CUL4A, TAGLN, GPX8, BCAR3, PSMC1, DNAAF5, CLCN3, LAMP1, THOP1, RPL18, SQSTM1, BZW1, PLIN3, DHX36, ECHS1, ARPC1B, USO1, CYB5R3, UBA1, EEF1G, SEL1L, HSDL2, CAPN2, OGA, PLA2G4A, LGALS1, ATAD3A, HPRT1, CTNNB1, CLU, RPS8, NIBAN2, SLC16A1, OGDH, HUWE1, RHBDD2, RPL6, HSP90AA1, ACLY, ARFGAP1, RPS5, HSPA4L, MYL6, CXCR4, PFKL, CARS1, ABHD16A, PEX16, EIF3M, ATP2B1, ELP2, CNOT1, UBAC2, ABHD10, NQO1, PSMD1, MSN, NUP188, DDX17, DHRS4, FDFT1, PDLIM5, GOSR1, IMMT, PIGU, PPIH, FAM162A, SND1, SUN2, DHX15, SPCS1, SRPRB, NAT14, PRPF19, RPL35A, PARK7, TRAM1, TRABD, STIP1, TPP2, RPL12, DPM3, SORD, ELAC2, EIF4G1, RPS6, AARS1, DCTPP1, TMEM41B, ARL6IP6, DSTN, PDCD6, GTPBP4, RPL8, CHST14, COXFA4, RPS17, TXN, CORO1B, CLTC, PRDX4, RPS14, CTNNA1, KDSR, DNAJC11, SLC25A4, TMUB2, HEATR3, OCIAD1, CPS1, GSTP1, CISD1, IKBIP, LPCAT1, AASDHPPT, UNC93B1, SLC61A1, PSME2, TMEM209, HACD2, CYB5A, AP3D1, ACTR2, PRDX1, CD47, MCM5, DHX9, LMAN2, CAP1, UNC13D, GET3, SLC29A1, ADH5, MARCKS, SPNS1, ASPH, TPT1, PTGR3, PAICS, CCT3, RPL23, PSMA6, XRCC5, SRP54, APEH, NNT, OXCT1, RETSAT, ALDH7A1, FANCI, ANP32B, MTCH2, EIF3G, SLC7A11, GBE1, IDH1, NCAPH, LMF2, RAB34, REEP5, SEH1L, CACNA2D1, SYNGR2, GCN1, SLC38A1, XPO7, RPS27L, ICMT, EIF4A3, UQCR10, TMEM97, TIMM44, RRBP1, SLC4A7, ENDOD1, MPV17L2, ABCE1, GNPNAT1, RPS3, AP1B1, SLC35F6, EIF3I, HS2ST1, BUB3, TM9SF4, SFXN1, RPL4, BNIP1, CLPTM1L, RANBP1, NACA, SLC25A6, FUBP1, PCYOX1, RPL5, KNTC1, BCLAF1, HSPA4, RTN3, EIF5B, PDS5A, SHMT2, ATP5F1A, ACTB, NPC1, RAB10, HNRNPU, TSPAN3, ATP6V1A, GART, SLC30A7, ATP6V0A1, VKORC1L1, CD44, RPL38, ATG9A, GDI2, YKT6, TPD52L2, GTF3C4, SDHA, AAAS, SFXN3, TIMM50, FTH1, SLC39A6, RPL24, DHX29, RPL29, STT3B, PON2, RAB14, PIGO, RPL19, PGK1, PIGG, DERL2, ACSL4, GNPAT, FABP5, RAN, DBI, GBP2, ZMPSTE24, GOT2, ITGB1, NSDHL, AP2M1, ARF4, CPNE1, DCPS, ATP2B4, VDAC3

Column: SC-014-D2SC06116C-s004.xlsx-X10_photocrosslinks-Unnamed_0
Genes (901): NNT, TUBB8, HNRNPM, EEF1D, EBP, L1CAM, HSPA4, RTN3, PDHB, XPOT, CAV1, RARS1, HLA-C, RANBP1, SPCS2, RPL35A, TEX264, NIBAN2, SSR1, NDUFA13, HSPH1, ASNS, RECQL, DERL2, SLC39A7, FAM114A2, KRTCAP2, HMOX1, RPL8, ERMP1, RFT1, UBAC2, SLC25A10, P4HB, CCT7, MT-ND4, SDHC, TOR1AIP2, MCM5, DDX21, GLS, AFG3L2, CDKAL1, PEX16, SLC25A1, PDLIM5, DDX17, STX10, CNIH4, MARCKSL1, TMEM168, PGRMC1, AARS1, IKBIP, HSP90AA1, XRCC5, HK1, PCBP1, EEF2, STIM1, SAMM50, RPL31, NUP93, SNRNP200, SSR4, SLC25A20, SLC25A11, TOMM5, RPL10, RPL14, HERPUD1, TMED1, BZW1, TMX4, RPS5, MRC2, STOM, PRKDC, FKBP4, PON2, MPV17L2, MGST1, TMEM209, DERL1, LRRC59, ACTR3, TMEM11, KTN1, RPN1, RPL21, DNAJA1, PSMA4, GOLT1B, PARP1, IMMT, LMAN1, MTHFD1L, TMEM70, RPL36, ANKH, RPS17, ACTN4, TES, PSAT1, GAPDH, SRPRB, LMF2, COX4I1, NPR3, PDIA6, RPL3, RAB7A, TPI1, NPM1, DCAKD, DDB1, TMEM43, SLC38A2, RPS9, NFXL1, RPS14, GLO1, CERS2, MTDH, DAGLB, GALNT1, DOLPP1, GSTO1, OPA1, AHNAK, TMEM14C, TRAM1, MT-ND5, ABCC1, PIGT, CCDC51, MSMO1, SEC22B, CD55, ACSL3, ATP6V0A2, RPL15, MAGT1, MATR3, CD44, PSMA6, CYCS, TKT, LGALS1, TUFM, CNIH1, EIF3M, ECH1, LMNA, CAND1, COXFA4, OCIAD1, CD46, MYBBP1A, ARPC1B, FAF2, CLPTM1, FAM162A, ELOVL1, ENDOD1, PLAA, ABCD3, JAGN1, SYNCRIP, MTCH2, ATP9A, PHB2, EIF3A, CD81, TMEM245, SLC75A1, HS2ST1, SLC25A15, PKM, ARFGAP1, NUDC, RPS27, AP2M1, CCT4, FASN, DHRS1, TAPBP, TMED3, ROMO1, CKB, LANCL1, WFS1, YIF1A, CYP51A1, PABPC1, GART, AIFM1, PSMA5, CYP20A1, PC, SRRM2, AGK, SACM1L, ATP5PO, CCT6A, UGT8, SPAG9, FDFT1, MIA2, AKR1B1, RPN2, PSMD1, SGPL1, GSTP1, SLC25A6, TUSC3, PRDX6, NARS1, PARL, MDH2, DAD1, TMEM109, RPS3, EEF1A2, DNAJC5, CSRP1, TPBG, EIF5, HSDL1, APOL2, PPIA, PCBP2, SCCPDH, VMP1, LDHB, FAR1, RPL27, SLC35A4, ALDOA, MAN1B1, ARF5, RPL23, EEF1B2, EMC4, SLC25A19, SEC62, NUP210, SLC44A1, CD59, KDELR1, AGPS, BSG, TCIRG1, CISD1, TALDO1, SUPT16H, BPNT2, CLIC1, OSBPL8, TIMM17A, APOOL, TUBA4A, TOMM70, ATP2B1, RPL18A, PREPL, TIMM21, SPNS1, HSD17B4, SLC25A24, HACD3, SSR3, CCT8, YWHAG, CD47, KYNU, ARF4, YWHAE, RAN, RPS8, PAICS, SLC6A6, COX7A2, HCCS, BASP1, CNTNAP1, TUBA1B, SEL1L, ALDH3A2, NDUFB6, SLC35E1, PTPN1, ARL6IP1, SOAT1, TAGLN, ADH5, ABCB7, ERGIC3, RUVBL1, DYNLT3, TMEM97, MCM6, PRDX5, NOL9, TMEM214, RCC2, TMEM205, SLC27A4, NDUFB3, USO1, PTDSS2, APEX1, CS, ESYT2, YIPF6, ATG9A, DDOST, RPS2, UQCC6, ITPRIP, PRKCSH, SCO2, SLC25A32, LY6K, RPS11, CLPTM1L, DHCR7, BST2, AP3D1, LBR, DPY19L1, HK2, MPC2, PIGG, TMEM126A, ATP6AP1, FERMT2, MBOAT7, RPL12, MAN2A1, EZR, RRM1, SF3B1, YIPF3, MIA3, FDPS, SAR1A, RPL13, HTATIP2, ECE1, RETSAT, ABHD16A, COX20, PA2G4, ICMT, IQGAP1, ALG1, GOT2, TOMM22, HSP90B1, VKORC1, BRI3BP, HNRNPD, CYB5A, SLC1A5, TMPO, TLN1, UNC93B1, RBBP4, NAP1L1, GGCX, REEP5, SLC7A1, VPS35, MTCH1, HM13, AKR1C2, SLC30A7, HAT1, ACACA, CDIPT, TRAP1, LCLAT1, CTSD, CNNM3, ZMPSTE24, YARS1, NSUN2, ACSL4, PSMC1, MSN, ARL6IP5, SQOR, PTRH2, PTGFRN, CCDC47, CPS1, RPS15A, SIGMAR1, PIGK, MOV10, SORD, MYOF, PTGES, PITPNB, DHRS7, LPGAT1, CAD, IPO7, SRSF7, PGK1, EBF2, TMEM41B, ACADM, MCM2, ATP1A1, SLC4A7, DHX15, SLC2A1, LUC7L3, PTDSS1, YWHAB, LRWD1, SMPD4, UBA1, PLD3, MAP4, SLC30A1, SLC30A5, ANKLE2, PRDX3, SLC35B2, FADS3, HSPD1, ADPGK, ADAM9, PRDX2, EMD, ADSL, ASPH, SLC38A5, VARS1, TMX1, CTPS1, PDIA3, BCAP29, RPL7, VCP, SDHA, SUN2, SDHB, TM9SF4, CDC42, GBE1, LPCAT2, TNPO1, TRIM25, CLGN, HLA-A, APOO, CCT5, SEC61A1, SLC25A22, FADS2, VIM, PTBP1, ATP2B4, ATL3, CPT2, RDH11, CD151, EIF2S1, TM9SF3, TMEM165, SLC16A7, RTN4, PRAF2, HADH, HSP90AB1, ACADVL, RPS20, CDKN2A, RPL29, GPD2, ANXA6, TECR, PTPMT1, CALR, STT3A, COA3, SLC16A1, EPRS1, SLC2A13, PGAP4, EMC7, HDLBP, WDR6, SLC16A3, SYNGR2, ANO6, SERPINH1, CSE1L, IGF2R, TRIM28, RAB18, TAP2, MCAM, NRM, RAB8A, RPL30, SLC25A3, RPS25, FNDC3A, ATP5PB, TIMM44, NCEH1, MDH1, B4GALT1, HBS1L, HIGD1A, ARL6IP6, RPS6, RRBP1, RPS23, BCAP31, XRCC6, ATIC, RPS4X, ANO10, GALNT2, RPL10A, PHB1, ANXA5, EIF3L, ERGIC1, SLC38A1, HSPA13, NAA15, EIF4G2, DDX5, VDAC2, ATP2C1, SLC25A5, RUSF1, TOMM40, PFKM, PODXL, NSDHL, DUT, ERGIC2, CANX, SCO1, LMAN2, MCM3, CLTC, COX15, MCM7, AK2, MIF, XPO5, CHORDC1, SLC35F6, GOSR1, SRP68, PPT1, RPL32, TMEM106B, FLVCR1, SLC3A2, ATP5F1A, TFRC, TMEM33, CHST14, TMCO1, TMEM167A, PGRMC2, TXNRD1, HACD2, NENF, CYRIB, IPO9, ATP13A1, H1-2, LETM1, RPL19, LEMD3, SLC25A13, RAB34, HLA-B, TMEM126B, FECH, MOGS, DDX39A, TMED2, HNRNPA1, TSPO, ELP2, MTX2, RPL5, TMED10, TRIP13, S100A4, G6PD, PGAM1, SLC19A1, GCN1, AAAS, THEM6, VCL, DEGS1, SPTLC1, MTAP, PGD, RPS3A, LMBRD2, APMAP, SPCS1, RPL7A, MYH9, CYBA, ALG8, MT-CO3, TMT1A, PFAS, SUN1, RACK1, PDIA4, WDR1, KPNA2, NUCLEOLIN, COPB2, ESYT1, SLC25A12, PLPP2, COMT, ABCE1, HACL2, PDE3A, SLC39A6, LDHA, ATP2A2, HSPB1, ATL2, LPCAT1, GNAI2, SHMT2, GOLGB1, NQO1, TMX3, EML4, SCAMP3, RPL6, NCAPD2, RPS12, CPT1A, DYNC1H1, ATP5MG, CCT3, AKR1C3, TMX2, FADS1, RDH13, TXN, NUP155, KDSR, ASCC3, ACOT7, HSPA4L, SLC7A11, EPHX1, RAB2A, SLC33A1, USP5, GANAB, YKT6, CAT, ENO1, CYB5R3, HMOX2, ATXN10, RBM39, KDELR2, TARS1, MT-CO2, PRDX1, TNPO3, SLC25A17, TTLL12, KIAA2013, C1QBP, ATP1B3, SERINC1, SMPD2, SLC29A1, SMIM12, POR, GOLPH3, SLC25A4, PTGES3, HSPA5, RPL27A, MT-ATP6, TMEM259, CAMLG, NCSTN, HSDL2, NPC1, KARS1, EMC1, TOR1B, UQCRQ, SCAMP1, SCARB2, HSPA9, RPL28, KHSRP, HADHA, SCARB1, ELOVL5, TSPAN6, TIMM17B, AGPAT5, IDH1, GGCT, CD9, CXCR4, SURF4, STT3B, RRP12, TM9SF1, TCP1, PBXIP1, HSD17B10, SEH1L, NUP160, MTHFD1, GOLIM4, NDC1, ACP1, ITPR1, REEP4, LSS, PPIB, COPB1, CYB5B, RPL18, VKORC1L1, VDAC1, EEF1G, COPA, STIP1, SERPINB6, CAPZB, RAB14, FAM3C, EIF4A1, TXNDC5, AHCY, G6PC3, NDUFA11, PSAP, CFL1, ITGA3, VPS13A, TMEM87A, SEC11A, PRR14L, PARK7, IPO5, COPG1, SEC61B, ACLY, GET3, TMBIM6, ODR4, RER1, PHGDH, CLCC1, PPM1G, TIMMDC1, HSD17B11, LRPPRC, GPAA1, GPX8, EFTUD2, TAP1, PIGS, LAMP1, VAPA, RAB10, GHITM, TMEM160, OXCT1, PSMD3, IPO4, SF3B3, PWP2, ACAD9, TM9SF2, ANXA1, PTGES2, SLC1A4, CAP1, NDUFB10, DARS1, FLNB, RPL4, CYC1, GPI, FLNA, UQCR10, PDCD6IP, FSCN1, PLS3, SLC7A5, IMPDH2, ESD, PIGU, EIF4G1, TIMM50, DNAJC1, EIF3B, TUBB4B, PRMT1, PPP2R1A, KPNB1, TMEM201, RPL22, PSMA7, TBL2, PSMD2, ATAD3A, UQCRC1, TAGLN2, RAB32, ABCB6, GPAT4, CD63, PDLIM7, MARCKS, ITGB1, ADAM10, WDR36, VAPB, SLC6A9, WLS, LPCAT3, ATP5MF, NCLN, HNRNPU, ABCD1, XPO1, DHX9, PFKP, SFXN1, ERLIN1, PAFAH1B1, GDI2, QSOX2, FKBP11, HNRNPK, LARS1, RPL11, CISD2, CKAP4, YWHAZ, ABHD5, EIF3G, SNRNP70, PRPF8, CCT2, YWHAQ, SLC12A2, RAB31, MXRA7, MGST3, SND1, PREB, PLA2G4A, PCYOX1, VDAC3, S100A6, TRABD, STEAP3, HSD17B12, TUBB, ADRM1, YIF1B, RPL35, PCCA, IARS1, BNIP1, CTNNA1, OXA1L, SLC39A14, DDX39B, HSPA8, SCD, BUB3, MYADM, SEC63
